Gene lists read by software from the paper's tables and supplementary files (Rummagene). Names were converted to human gene symbols, whatever the organism studied; row order is not kept.

Genes (13): AR, CD40, CD40LG, CYP19A1, FDPS, OPRD1, OPRM1, TNFRSF11B, TNFRSF12A, TNFSF11, TRAF2, TRAF3, TRAF6
Column: Table_4.XLS-Sheet1-Supplementary_Table_4_Validation_of_interactions_among_the_obtained_drugs_and_genes_in_STITCH_database
Caption: used to verify the relationship between drugs and corresponding proteins in genes (Figure 6B, **Supplementary Table 4**)  Validation of interactions among the obtained drugs and genes in STITCH database  Click here for additional data file

Genes (10): CD40, CD40LG, CYP19A1, LTBR, OPRD1, TNFRSF11B, TNFRSF12A, TNFSF11, TRAF2, TRAF6
Column: Table_4.XLS-Sheet1-Unnamed_1

Genes (76): CASP10, CASP3, CASP7, CASP8, CD40, CFLAR, CHUK, CREB3, DNM1L, EDA2R, FADD, FAS, FOS, IKBKB, IKBKE, ITCH, JUN, JUND, LTB, LTBR, MAGI2, MAP2K1, MAP2K3, MAP2K4, MAP2K6, MAP2K7, MAP3K14, MAP3K5, MAP3K7, MAP3K8, MAPK1, MAPK14, MLKL, NFKB1, NFKB2, NGFR, PGAM5, RELA, RELB, RELT, RIPK1, RIPK3, RPS6KA4, TAB1, TAB2, TANK, TBK1, TNFAIP3, TNFRSF10B, TNFRSF10C, TNFRSF10D, TNFRSF11A, TNFRSF11B, TNFRSF12A, TNFRSF14, TNFRSF18, TNFRSF19, TNFRSF1A, TNFRSF1B, TNFRSF21, TNFRSF25, TNFRSF4, TNFRSF6B, TNFSF10, TNFSF12, TNFSF13, TNFSF13B, TNFSF8, TNFSF9, TRADD, TRAF1, TRAF2, TRAF3, TRAF4, TRAF5, TRAF6
Column: Table_1.XLS-Sheet1-Supplementary_table_1_The_detailed_information_of_the_76_TNF_superfamily-related_genes
Caption: (not expressed in half of all samples), a total of 76 TNF superfamily-related genes (**Supplementary Table 1**)  The detailed information of the 76 TNF superfamily-related genes  Click here for additional data file

Genes (25): CASP7, CASP8, CD40, FADD, JUN, LTBR, MAP2K6, MAP3K8, NFKB2, RELB, RIPK1, RIPK3, TAB2, TNFRSF10C, TNFRSF10D, TNFRSF11B, TNFRSF12A, TNFRSF19, TNFRSF1B, TNFRSF21, TNFRSF25, TNFRSF4, TNFSF8, TNFSF9, TRAF4
Column: Table_2.XLS-Sheet1-Unnamed_1
Caption: sites that correspond to 25 prognosis-related genes were obtained to be associated with prognosis (**Supplementary Table 2**)  The 74 methylation sites were correlated with prognosis  Click here for additional data file

Paper: PMC7905170
